Gene lists read by software from the paper's tables and supplementary files (Rummagene). Names were converted to human gene symbols, whatever the organism studied; row order is not kept.

Genes (86): PPIB BRAF GYS1 DMRT1 KLKB1 COL7A1 GUSB SUV39H2 CLN8 ATP2A1 BEST1 LYST ADAMTSL2 ITGA2B MAN2B1 PKLR MX1 WWP1 RAB24 PYGM PRNP RHO CLN6 SACK1G KRT71 ACAN IARS1 RASGRP2 ATG4D VWF CNGB3 EDNRB SPAST ARSG NDRG1 MTM1 CAT SLC45A2 HEXA NPC1 HMBS JAK2 COL1A2 KDM2B GART SERPINH1 FBN1 PLP1 ABCA1 ADAMTS10 SLC5A3 FLCN SMC2 KRT5 KDSR SEL1L COL2A1 SLC35A3 SCN4A MSTN PMEL PITX3 PFKM F8 NHLRC2 NAGLU HCRTR2 ITGB2 UROS MITF SOD1 SLC6A5 ATF2 PRCD CTSD GNAS MT-CYB GBA1 GLB1 SUGT1 GH1 GALC COL11A2 G6PC1 DNM1 CLCN1
Column: pcbi.1005047.s010.doc-0-OMIA_Gene
Caption: to a set of just 117 single disease associated variants with matching sequences (Methods, **S2**)  The set of 117 OMIA mutations.The 117 mutation extracted by manual review from the OMIA database. Shown are only entries for which a sequence could be found and the mutation mapped onto the sequence (cf. S3 Table). All diseases are considered a defect by OMIA annotation. Organism shows the NCBI taxonomy id. Variants marked with *, are those where the position was shifted one forward (Methods, S3 Table). The full set including the sequences is also available at rostlab.org/resources/omia.(DOC)  Click here for additional data file

Paper: PMC4990455
